Source: Rummagene, which extracts columns of genes from supplementary tables. Genes are given as human symbols even where the study used another organism, and not in the table's order.

Genes (8): C4B, DOLK, F2, MX1, TH, UCK2, UNK, VTN
Column: 44259_2024_27_MOESM1_ESM.pdf-4-Key

Genes (7): C4B, DOLK, MX1, TH, UCK2, UNK, VTN
Column: 44259_2024_27_MOESM1_ESM.pdf-7-UK

Paper: PMC11721120
